Source: Rummagene, which extracts columns of genes from supplementary tables. Genes are given as human symbols even where the study used another organism, and not in the table's order.

Genes (183): ABCA8, ACSL4, ACSM3, ACSM5, ADH1A, ADH1B, ADH6, AFM, AFP, AKR1B10, AKR1D1, AKR7A3, ALDH6A1, ALDH8A1, ALDOB, ANXA10, APOC4, APOF, AQP9, ASPM, AURKA, BBOX1, BCHE, BDH2, BHMT, C6, C7, C8A, C9, CAP2, CCL20, CCN1, CCNB1, CD5L, CDHR2, CDK1, CDKN3, CENPF, CENPU, CFHR4, CKS2, CLEC1B, CLEC4M, COL4A1, CPS1, CRHBP, CTH, CXCL12, CXCL14, CXCL2, CYP1A2, CYP26A1, CYP2A6, CYP2B6, CYP2C19, CYP2C8, CYP2C9, CYP2E1, CYP39A1, CYP3A4, CYP3A43, CYP4A11, DCN, DNASE1L3, DTL, ECM1, ECT2, EGR1, ENO3, ESR1, ETNPPL, F11, F9, FAM13A, FBP1, FCN2, FCN3, FETUB, FOLH1, FOS, FOSB, FTCD, FXYD1, GBA3, GHR, GINS1, GLS2, GLYAT, GMNN, GNMT, GPC3, GPD1, GSTZ1, GYS2, HAMP, HAO2, HBA1, HBA2, HBB, HGFAC, HPD, HSD11B1, ID1, IGF1, IGFALS, IGFBP3, IGL, IL1RAP, JCHAIN, KCNN2, KLKB1, KMO, KPNA2, LAPTM4B, LCAT, LECT2, LPA, LY6E, MAN1C1, MASP2, MBL2, MCM6, MDK, MFAP3L, MT1E, MT1F, MT1G, MT1H, MT1HL1, MT1M, MT1X, MT2A, NAT2, NNMT, NQO1, NR1I2, NUSAP1, OGDHL, PBLD, PCK1, PCLAF, PDGFRA, PEG10, PLCB1, PLGLB2, PRC1, PROZ, PTTG1, RACGAP1, RCL1, RDH16, RETREG1, RFC4, RND3, ROBO1, RRM2, S100P, SAA4, SDS, SERPINA4, SFN, SLC10A1, SLC1A1, SLC22A1, SLC27A5, SLC4A4, SLCO1B3, SOX4, SPINK1, SPP1, SPP2, SQLE, SRD5A2, SRPX, SULT1C2, TAT, TCIM, TDO2, TOP2A, UBD, VIPR1, ZGPAT, ZWINT
Column: DataSheet1.xlsx-GSE14520DEGs-Gene_symbol
Caption: Click here for additional data file

Genes (1619): A1BG, A2M, AACS, AADAT, AASS, ABAT, ABCA6, ABCA8, ABCA9, ABCB11, ABCB4, ABCC9, ABCG2, ABCG5, ABHD18, ABHD2, ABHD6, ABI3, ABLIM3, ABRACL, ACAA1, ACAA2, ACACA, ACACB, ACAD11, ACADL, ACADM, ACADS, ACADSB, ACAT1, ACBD4, ACKR5, ACLY, ACMSD, ACO1, ACOT12, ACOX1, ACOX2, ACSL1, ACSL3, ACSL4, ACSL5, ACSM2A, ACSM2B, ACSM3, ACSM5, ACTA2, ACTG2, ACY3, ACYP2, ADA2, ADAM15, ADAM9, ADAMTS13, ADAMTSL2, ADAMTSL3, ADCY1, ADGRA3, ADGRG7, ADGRL2, ADH1A, ADH1B, ADH1C, ADH4, ADH6, ADHFE1, ADI1, ADIRF, ADK, ADM2, ADORA3, ADRA1A, ADRA1B, ADRA2C, ADRB2, AFM, AFP, AGL, AGMO, AGO2, AGR2, AGXT, AGXT2, AHSG, AIF1, AIFM2, AKAP19, AKAP9, AKR1B10, AKR1B15, AKR1C1, AKR1C2, AKR1C3, AKR1D1, AKR7A3, AKR7L, ALDH1B1, ALDH1L1, ALDH2, ALDH4A1, ALDH5A1, ALDH6A1, ALDH8A1, ALDOA, ALDOB, ALPL, ALYREF, AMBP, AMDHD1, AMY2B, ANG, ANGPTL1, ANGPTL3, ANGPTL4, ANGPTL6, ANKRD24, ANLN, ANO1, ANTXR2, ANXA10, ANXA2, AOAH, AOX1, AP1M2, AP3M2, APBA1, APCS, APOA1, APOA5, APOB, APOBEC3B, APOC1, APOC3, APOC4, APOF, APOH, APOL1, APOL3, APOL6, AQP3, AQP7, AQP9, AR, ARG1, ARHGAP11A, ARHGAP25, ARHGAP30, ARHGAP9, ARHGEF26, ARHGEF39, ARHGEF6, ARID3A, ARID3C, ARMC5, ARRDC4, ART4, ASF1B, ASGR2, ASL, ASNS, ASPA, ASPDH, ASPG, ASPH, ASPM, ASRGL1, ASS1, ATAD2, ATF5, ATOH8, ATP11C, ATP1B1, ATP1B3, ATP6V1C1, AURKA, AURKB, AUTS2, AVPI1, AXL, AZGP1, B3GNT3, BAAT, BAG2, BAIAP2L2, BASP1, BBOX1, BCHE, BCKDHB, BCL2L10, BCL9, BCO2, BDH1, BDH2, BEX2, BHMT, BICDL1, BIN2, BIRC5, BKGD, BLNK, BMERB1, BMPER, BOLA2, BOLA2B, BOLA3, BOP1, BSG, BST2, BTD, BUB1, BUB1B, BYSL, BZW2, C12orf75, C1QB, C1QTNF1, C1R, C1RL, C1orf162, C1orf198, C1orf35, C21orf91, C3, C4A, C4B, C4BPA, C5, C6, C7, C8A, C8B, C8orf33, C8orf76, C9, C9orf40, C9orf72, CA2, CA5A, CACYBP, CALHM6, CAP2, CAPG, CAPN3, CAT, CAVIN2, CBR4, CBS, CBX4, CBX8, CCDC152, CCDC3, CCDC34, CCDC69, CCDC80, CCDC86, CCL14, CCL18, CCL20, CCL23, CCL3, CCL4, CCL5, CCNA2, CCNB1, CCNB2, CCNE2, CCR1, CCT2, CCT3, CCT6A, CD109, CD14, CD163, CD1D, CD24, CD244, CD247, CD248, CD300A, CD302, CD33, CD34, CD3E, CD4, CD48, CD53, CD5L, CD69, CD74, CD81, CD82, CD8A, CDA, CDC14B, CDC20, CDC37L1, CDC45, CDC6, CDCA3, CDCA5, CDCA8, CDHR2, CDK1, CDK4, CDKN2A, CDKN2B, CDKN2C, CDKN3, CDNF, CDO1, CDT1, CENPA, CENPH, CENPK, CENPM, CENPN, CENPU, CENPW, CEP55, CERCAM, CES2, CES3, CES4A, CETP, CFB, CFD, CFH, CFHR1, CFHR2, CFHR3, CFHR4, CFHR5, CFI, CFL2, CFP, CGNL1, CHAF1A, CHD1L, CHEK1, CHML, CHRD, CHST7, CHTF18, CIBAR1, CIDEB, CKAP2, CKAP4, CKS1B, CKS2, CLDN14, CLEC10A, CLEC12A, CLEC1B, CLEC3B, CLEC4G, CLEC4M, CLGN, CLIC2, CLN3, CLRN3, CLTRN, CLU, CLYBL, CMBL, CMKLR1, CNDP1, CNGA1, CNIH4, COA6, COBLL1, COL15A1, COL18A1, COL1A1, COL4A1, COL4A2, COL5A2, COLEC10, COLEC11, COMT, COTL1, COX6A2, COX7B2, COXFA4L2, COXFA4L3, CP, CPB2, CPD, CPEB3, CPED1, CPN1, CPN2, CPS1, CPT2, CPVL, CR1, CRHBP, CRIP3, CRIPTO, CRYAA, CRYL1, CSAD, CSF1R, CSF3R, CST7, CTBS, CTH, CTHRC1, CTSO, CTSS, CUX2, CXCL12, CXCL14, CXCL2, CYB5A, CYB5D1, CYB5D2, CYBB, CYFIP2, CYP17A1, CYP1A1, CYP1A2, CYP26A1, CYP2A6, CYP2A7, CYP2B6, CYP2C18, CYP2C19, CYP2C8, CYP2C9, CYP2D6, CYP2D7, CYP2E1, CYP2J2, CYP2U1, CYP39A1, CYP3A43, CYP3A5, CYP4A11, CYP4A22, CYP4F11, CYP4F12, CYP4F2, CYP4F3, CYP4V2, CYP8B1, CYSTM1, CYTIP, DAO, DAPK1, DBH, DBN1, DBNDD1, DBT, DCAF11, DCAF13, DCN, DCXR, DDIT3, DDX11, DDX39A, DEPDC1B, DEPDC7, DGAT2, DGCR6, DHODH, DHRS1, DHRS13, DHRS4, DHRS4L2, DHTKD1, DIRAS3, DLG5, DLGAP5, DMD, DMGDH, DMRTA1, DNAH14, DNAJC12, DNAJC25, DNALI1, DNASE1L3, DOCK8, DOK2, DPT, DPYD, DPYS, DSCC1, DSG1, DSN1, DTNA, DTX1, DTYMK, DUSP1, DUSP10, DUSP9, E2F1, EBI3, ECHDC2, ECHS1, ECM1, ECM2, ECT2, EDEM1, EDNRB, EEF1A2, EFNA4, EGR1, EHD3, EHHADH, EHMT2, EIF4E3, EIF5A2, ELFN1, ELOC, ELOVL2, ELOVL7, ENAH, ENG, ENO3, ENPEP, ENPP1, ENTPD8, ENTREP3, EPB41L4A, EPB41L4B, EPDR1, EPHX2, EPM2A, EPPK1, EPS8L3, EPSTI1, ERLIN1, ERRFI1, ESM1, ESPN, ESR1, ETFDH, ETFRF1, ETNK2, ETNPPL, ETS1, ETS2, ETV4, EVI2B, EVL, EXOC3L4, EXOSC4, EZH2, F11, F12, F13B, F2, F7, F8, F9, FAAH, FAAH2, FABP5, FADS1, FADS2, FAH, FAHD2A, FAM110C, FAM111B, FAM13A, FAM149A, FAM163B, FAM167B, FAM180A, FAM222A, FAM3B, FAM50A, FANCC, FANCD2, FANCG, FANCI, FAP, FARP2, FAS, FAT1, FAXDC2, FBLIM1, FBLN5, FBP1, FCER1G, FCGR2B, FCGR3A, FCGRT, FCN2, FCN3, FDFT1, FDPS, FEN1, FETUB, FEZ1, FGA, FGB, FGD2, FGD4, FGF21, FGFR2, FGG, FGGY, FGL2, FHL1, FHL3, FIGNL1, FITM1, FLAD1, FLVCR1, FMO3, FMO4, FNDC5, FNIP2, FOLH1, FOLR2, FOS, FOXM1, FOXQ1, FPR1, FRMD4B, FTCD, FXYD1, FXYD6, FYB1, FYB2, FYN, G6PC1, G6PD, GABARAPL1, GADD45A, GADD45B, GADD45G, GAL3ST1, GATD3, GATM, GBA1, GBA3, GBP4, GBP5, GBP7, GC, GCAT, GCDH, GCGR, GCH1, GCKR, GDF15, GDF2, GFRA1, GGT5, GHR, GIMAP4, GIMAP5, GIMAP6, GIMAP7, GIMAP8, GINS1, GINS2, GIPC2, GJA1, GJA5, GJB2, GLA, GLOD5, GLS2, GLTPD2, GLUD2, GLYAT, GLYATL1, GLYCTK, GMNN, GNA14, GNAO1, GNAZ, GNE, GNMT, GNPNAT1, GOT1, GOT2, GPAA1, GPATCH4, GPC3, GPD1, GPHN, GPLD1, GPM6A, GPR146, GPR160, GPR35, GPR65, GPSM1, GPSM3, GPT, GPT2, GRAMD1C, GRAP, GRB14, GREM2, GRHPR, GSTA1, GSTA2, GSTM2, GSTZ1, GTF2IRD1, GTPBP2, GTPBP4, GTSF1, GYS2, GZMA, GZMK, H2AC18, H2AC19, H2AC8, H2AX, H2AZ1, H2BC21, H4C14, H4C15, H4C8, HAAO, HABP2, HABP4, HADH, HAL, HAMP, HAND2, HAO1, HAO2, HBA1, HBA2, HBB, HCK, HCLS1, HDAC11, HDAC6, HEPACAM, HERC3, HES4, HES6, HGD, HGF, HGFAC, HGH1, HILPDA, HJURP, HK3, HKDC1, HLA-DPA1, HLA-DPB1, HLA-DRA, HLF, HMGA1, HMGB2, HMGCL, HMGCS2, HMMR, HOGA1, HOMER2, HPD, HPGD, HPN, HPR, HPX, HRAS, HRCT1, HRG, HS3ST3B1, HSD11B1, HSD17B13, HSD17B2, HSD17B6, HSF1, HSP90AB1, HSPA1A, HSPA1B, HSPB1, HTRA3, ID1, ID2, IDI1, IDNK, IDO2, IER2, IFI44, IFI44L, IFIT1, IFIT2, IFITM1, IGF1, IGF2, IGF2BP2, IGF2BP3, IGFALS, IGFBP1, IGFBP3, IGFBP4, IGSF9, IL10RA, IL13RA1, IL13RA2, IL16, IL18R1, IL1RAP, IL27, IL2RB, IL33, ILF2, IMPDH2, INCENP, INHBC, INMT, INPP5B, INTS7, INTS8, IQGAP3, IRAK2, IRF8, ITGA2, ITGA6, ITGA9, ITGAD, ITGB3BP, ITIH1, ITIH3, ITIH4, ITLN1, ITPKA, IVD, IYD, JCHAIN, JDP2, JMJD6, JPT1, KAZN, KBTBD11, KCNJ8, KCNK5, KCNMA1, KDELR3, KDM8, KDR, KHK, KIF20A, KIF23, KIF2C, KIF4A, KIFC1, KLC2, KLF9, KLHL15, KLHL2, KLKB1, KLRB1, KLRK1, KMO, KMT5C, KNG1, KNSTRN, KNTC1, KPNA2, KRT23, KRTCAP2, LAMA4, LAMC1, LAPTM4B, LARP1B, LCAT, LCN2, LCP1, LCP2, LDB2, LDHD, LEAP2, LECT2, LEF1, LGALS3, LHPP, LIFR, LILRB1, LILRB2, LILRB5, LIME1, LIPC, LIPG, LMCD1, LMNA, LMNB1, LMNB2, LONP2, LOXL2, LOXL4, LPA, LPGAT1, LPIN2, LRAT, LRG1, LRRC1, LRRC14, LRRC25, LRRC3, LSM2, LSM4, LST1, LTBP2, LTBP4, LY6E, LYVE1, MACROH2A2, MAD2L1, MAF, MAFB, MAFF, MAFG, MAGED4B, MAMDC4, MAN1C1, MANF, MAOB, MAP2, MAPK12, MAPK13, MAPK8IP2, MARCO, MASP1, MASP2, MAT1A, MBL2, MCAM, MCC, MCEE, MCM2, MCM3, MCM4, MCM5, MCM6, MCM7, MCM8, MDK, MDN1, MELK, MESP1, METTL1, MFAP2, MFAP3L, MFSD2A, MGLL, MGMT, MIA2, MID1IP1, MLYCD, MMAA, MMACHC, MME, MMP11, MMP14, MMP9, MMUT, MND1, MOGAT2, MPC1, MPDZ, MPEG1, MPPED1, MPZ, MPZL1, MRC1, MRNIP, MRO, MROH6, MRPS23, MS4A4A, MS4A6A, MS4A7, MSC, MSH2, MSRA, MST1, MSTO1, MT1E, MT1F, MT1G, MT1H, MT1M, MT1X, MT2A, MTFP1, MTHFD1, MTHFD1L, MTHFS, MTMR11, MTMR7, MTTP, MUC13, MVD, MYBL2, MYCL, MYCT1, MYLK, MYO10, MYO1B, MYO1F, N4BP2L1, NAAA, NABP2, NADK2, NAMPT, NAT1, NAT2, NAXE, NCAPD2, NCAPG, NCAPG2, NCKAP1L, NDC80, NDRG1, NDRG2, NDUFAF6, NECAB3, NEK2, NELFE, NES, NEU1, NFIA, NGFR, NHERF2, NHSL3, NIPAL1, NKG7, NMB, NME1, NMRK1, NNMT, NOP56, NOTCH3, NPAS2, NPNT, NPW, NPY1R, NQO1, NR0B2, NR1I2, NR1I3, NR2C2AP, NR3C2, NRCAM, NRM, NRSN2, NSD2, NSMCE2, NT5DC1, NT5DC2, NTAQ1, NTN4, NUDCD1, NUDT1, NUDT6, NUDT7, NUF2, NUGGC, NUPR1, NUSAP1, OAS1, OAS2, OAT, OGDHL, OIP5, OIT3, OLFML2B, OLFML3, ORC6, ORM1, ORM2, ORMDL2, OTC, OXER1, OXNAD1, OXT, P2RY12, P2RY13, P3H4, P4HA2, PAFAH1B3, PAH, PAIP2B, PALM3, PAMR1, PANK1, PAQR4, PARP6, PARVG, PBK, PBLD, PCBD1, PCCA, PCK1, PCK2, PCLAF, PCNA, PCSK1N, PCSK6, PDE2A, PDE7B, PDGFA, PDGFB, PDK4, PDLIM3, PDLIM7, PDSS1, PEA15, PECR, PEG10, PEMT, PER1, PER3, PEX11G, PFDN4, PFKFB1, PGC, PGLYRP2, PGM1, PGM5, PGP, PGRMC1, PHF19, PHGDH, PHLDA2, PHLDB2, PHYH, PHYHD1, PHYKPL, PIAS3, PIGC, PIGU, PIK3C2G, PIK3CD, PIK3R1, PIPOX, PIR, PKM, PKMYT1, PKN3, PLA2G12A, PLAAT3, PLAAT4, PLAC8, PLAU, PLCB1, PLCB2, PLCG2, PLD1, PLEK, PLG, PLGLB1, PLGLB2, PLIN1, PLIN4, PLIN5, PLK1, PLOD3, PLP2, PLPP3, PLPPR1, PLSCR4, PLVAP, PLXNA3, PLXNC1, PNPLA7, POC1A, PODXL, POF1B, POLD1, POLE2, POLR2K, PON1, PON3, POPDC3, POU2AF3, PPARA, PPARGC1A, PPL, PPP1R1A, PPP1R3B, PRC1, PRCP, PRF1, PRG4, PRIM1, PRIM2, PRKAG2, PRKDC, PROC, PRODH, PRODH2, PROS1, PROX1, PROZ, PRR7, PRRG4, PSD3, PSD4, PSMD4, PSMG3, PSPH, PSRC1, PTH1R, PTP4A3, PTPRB, PTPRC, PTTG1, PUF60, PXMP2, PYCR1, PYCR3, PYROXD2, QDPR, RAB17, RAB37, RAC2, RACGAP1, RAD51AP1, RAMP3, RANBP3L, RAPH1, RASGEF1B, RASL11A, RASSF5, RBL2, RBM24, RBP1, RBP4, RBP5, RCAN1, RCBTB2, RCL1, RDH16, RDH5, RECQL4, REG3A, REPS2, RETREG1, RFC3, RFC4, RGCC, RGL1, RGN, RHNO1, RIDA, RIPK2, RIPOR3, RMDN2, RMI2, RNASE4, RNASEH2A, RND3, RNF125, RNF144B, RNF152, RNF157, RNF187, ROBO1, RORA, RPL39L, RPL8, RRAGD, RRM2, RRP12, RRP9, RRS1, RSPO3, RTP3, RUMY1, RUMY4, RUSC1, S100A10, S100P, SAA1, SAA4, SAC3D1, SACK1D, SACK1H, SAE1, SAMSN1, SARDH, SAT1, SATB1, SC5D, SCAMP3, SCARA3, SCD, SCIMP, SCNM1, SCP2, SCRIB, SDC3, SDS, SDSL, SEC14L2, SEC14L4, SELENBP1, SELENOP, SEMA3F, SEPSECS, SERPINA1, SERPINA10, SERPINA11, SERPINA3, SERPINA4, SERPINA5, SERPINA6, SERPINA7, SERPINC1, SERPINE2, SERPINF2, SERPING1, SERPINI1, SF3B4, SFN, SFRP5, SFXN1, SFXN2, SFXN5, SGCE, SHARPIN, SHBG, SHC1, SHFL, SHISA4, SHMT1, SHPK, SIGIRR, SIGLEC1, SIGLEC11, SIGLEC7, SIGLEC9, SIPA1L2, SKAP1, SLA, SLC10A1, SLC13A5, SLC16A2, SLC16A3, SLC16A4, SLC17A1, SLC17A2, SLC17A3, SLC19A3, SLC1A1, SLC1A2, SLC1A4, SLC22A1, SLC22A10, SLC22A25, SLC22A7, SLC23A2, SLC25A15, SLC25A18, SLC25A25, SLC25A27, SLC25A42, SLC25A47, SLC26A6, SLC27A2, SLC27A5, SLC28A1, SLC2A2, SLC2A9, SLC31A2, SLC35D1, SLC37A4, SLC38A4, SLC39A1, SLC39A5, SLC39A8, SLC41A2, SLC46A3, SLC47A1, SLC4A4, SLC50A1, SLC51A, SLC52A2, SLC6A1, SLC6A12, SLC6A13, SLC6A8, SLC7A2, SLC7A8, SLC9A9, SLC9B2, SLC9D1, SLCO1B1, SLCO1B3, SLCO2B1, SMAD6, SMARCA2, SMC4, SMG5, SMIM14, SMIM24, SMIM29, SMOC1, SMOX, SMPDL3A, SMYD3, SNCG, SNED1, SNRPB, SNRPD1, SNRPE, SOAT2, SOCS2, SOD1, SORBS2, SORD, SORL1, SORT1, SOWAHA, SOWAHB, SOX12, SOX4, SOX9, SP5, SPAG4, SPAG5, SPARC, SPARCL1, SPART, SPATC1L, SPATS2, SPDL1, SPHK1, SPI1, SPINDOC, SPINK1, SPON2, SPP1, SPP2, SPRY2, SPRYD4, SPSB1, SPTBN2, SQLE, SQSTM1, SRD5A1, SRD5A2, SREBF2, SRGN, SRPX, SRSF8, SRXN1, SS18L1, SSBP3, SSR2, ST3GAL6, ST6GAL1, STAB1, STAB2, STARD5, STAT4, STC1, STEAP1, STEAP2, STEAP3, STEAP4, STIP1, STK39, STMN1, STOM, STXBP6, SUCLG2, SULF1, SULF2, SULT1A1, SULT1A2, SULT1C2, SULT1E1, SULT2A1, SUOX, SUSD4, SYT12, SYT7, TACC3, TAF6, TAGLN2, TARP, TAT, TATDN1, TBCE, TBX15, TBXA2R, TBXAS1, TCF19, TDO2, TDRKH, TEAD2, TEK, TENM1, TESC, TF, TFPI2, TFR2, TFRC, TGFBR3, THEMIS2, THRSP, THY1, TIGD2, TIGD5, TIMD4, TIPE2, TIPIN, TK1, TKFC, TKT, TLCD1, TLCD4, TLR2, TLR3, TLR4, TM6SF2, TMC8, TMED3, TMEM106C, TMEM131L, TMEM220, TMEM25, TMEM26, TMEM45A, TMEM45B, TMEM47, TMEM82, TMEM98, TMT1A, TNFRSF12A, TNFRSF1B, TNNC1, TOMM40, TONSL, TOP2A, TOP6BL, TP53I3, TPM2, TPPP2, TPX2, TRANK1, TREM2, TRIB3, TRIM16, TRIM22, TRIM31, TRIM55, TRIP13, TRNP1, TROAP, TRPM8, TRPV1, TRPV4, TSLP, TSPAN12, TSPAN7, TTC36, TTPA, TTR, TUBA1B, TUBB2A, TUBB2B, TUBB3, TUBE1, TUBG1, TUFT1, TXNRD1, TYMS, UBD, UBE2C, UBE2Q2, UBE2S, UBE2T, UBXN10, UCK2, UGP2, UGT1A10, UGT1A3, UGT2B10, UGT2B11, UGT2B7, UHRF1, UPB1, UPK3A, UROC1, UXS1, VCAN, VIL1, VIPR1, VMO1, VPS72, VSIG10, VSIG10L, VSIG2, VSIG4, VXN, WDR72, WDR76, WHRN, XAF1, XDH, XTBD1, YWHAZ, ZBTB16, ZC3H13, ZFP1, ZG16, ZGPAT, ZKSCAN1, ZNF385B, ZNF517, ZNF684, ZNF696, ZWILCH, ZWINT
Column: DataSheet1.xlsx-GSE63863DEGs-CYP3A4
Caption: Click here for additional data file

Genes (1378): A2M, AAK1, AASDHPPT, AATF, ABCB1, ABCB4, ABCC2, ABHD17A, ABHD6, ABI3BP, ABL1, ABL2, ABTB2, ACAP2, ACBD6, ACO2, ACOT12, ACSM1, ACTN3, ACTN4, ACTR1A, ACTR3C, ACVR1B, ACVRL1, ADAM15, ADAM32, ADAP1, ADCK1, ADCY10, ADCY9, ADGRG1, ADGRG6, ADGRV1, ADH1B, ADH1C, ADI1, ADORA3, ADPRHL1, ADTRP, AFP, AGFG2, AGO2, AGPS, AGT, AGXT2, AHNAK, AHSG, AK1, AK7, AKAP11, AKAP13, AKAP8L, AKNA, AKR7A3, ALAS2, ALCAM, ALDH1A1, ALDH1L1, ALDOB, ALG14, ALG9, ALOX5, ALYREF, AMBP, ANAPC16, ANAPC5, ANGPTL4, ANKAR, ANKFN1, ANKRD13B, ANKRD28, ANKS3, ANO1, ANPEP, ANXA4, ANXA6, AOC1, AP1G1, AP2A2, AP3D1, AP3M1, APOA5, APOB, APOL3, APOL6, AQP4, AQR, AR, ARB2A, ARFGAP3, ARHGAP19, ARHGAP23, ARHGAP42, ARHGEF10L, ARID1A, ARL3, ARL4D, ARMCX4, ARMS2, ARSB, ASAP1, ASCC3, ASNS, ASPH, ASTN1, ATM, ATN1, ATOH8, ATP11C, ATP6AP2, ATP6V1E1, ATP7A, ATP8B1, ATXN10, AVPI1, AXIN1, AZGP1, AZIN1, B4GALNT3, B4GALT5, BAAT, BAHD1, BAP1, BAX, BAZ1B, BBX, BCAM, BCAT2, BCL2, BCL2L2, BCL7B, BECN1, BHMT2, BICC1, BICDL1, BID, BLTP1, BMAL2, BMERB1, BMPR2, BORCS7, BRCA1, BRCA2, BRD4, BRIP1, BSN, BTBD9, BTK, C1QL4, C1QTNF3, C1R, C1S, C3, C4BPA, C4BPB, C9, CABP7, CADM2, CALD1, CALR, CAMK1D, CAMKK2, CAMSAP2, CAPN1, CAPN12, CAPN5, CAPZA2, CAPZB, CARD10, CARD19, CARMIL3, CAT, CATSPER1, CAV1, CAVIN1, CBFA2T2, CBX1, CBX5, CCDC102A, CCDC107, CCDC110, CCDC14, CCDC152, CCDC157, CCDC187, CCDC28B, CCDC50, CCDC57, CCDC69, CCDC73, CCER2, CCL21, CCNA2, CCS, CCT3, CD109, CD4, CD5L, CDC16, CDC27, CDC42BPG, CDC42EP1, CDC5L, CDK11B, CDKAL1, CDKL2, CDRT15L2, CDX1, CEBPG, CEBPZ, CEP295, CEP85, CES1, CFAP206, CFAP20DC, CFTR, CGN, CGNL1, CHAC2, CHD4, CHD6, CHKB, CHMP4B, CIB2, CIDEB, CLASRP, CLDN11, CLIC4, CLIP1, CLMN, CLNS1A, CLPTM1L, CLSPN, CLSTN3, CLTB, CLTC, CLU, CLVS1, CLYBL, CNFN, CNGB1, CNIH4, CNN2, CNN3, CNOT1, COG4, COG5, COL15A1, COL2A1, COLQ, COMMD9, COPS5, COPS6, COQ10A, CORIN, CORO1C, COX7B, CPB2, CPD, CPE, CPM, CPN1, CPNE6, CPS1, CPSF1, CPSF6, CPSF7, CPT1A, CREB3L3, CREBBP, CRELD2, CRHR2, CRK, CROCC2, CROT, CS, CSMD1, CSNK1A1, CTF1, CTIF, CTNNA3, CTNNB1, CTNND1, CTSH, CUEDC2, CUL4B, CUX2, CYB5A, CYC1, CYP19A1, CYP20A1, CYP27A1, CYP2C18, CYP2C19, CYP2D6, CYP2E1, CYP3A4, CYP3A43, CYP3A5, CYP4B1, CYP4F12, CYP4Z1, CYSTM1, DAG1, DAPK2, DBN1, DBP, DBT, DCAF4, DCAF5, DCDC2, DCLK1, DCXR, DDA1, DDI2, DDX11, DDX17, DDX19A, DDX19B, DDX23, DDX49, DDX60L, DENND4A, DENND6B, DEUP1, DGKD, DGKQ, DHRS3, DHRS4, DIAPH2, DICER1, DIPK1B, DKKL1, DLC1, DLG1, DMGDH, DNAAF19, DNAH17, DNAH5, DNAJB1, DNAJC3, DNM2, DNMT3A, DNPEP, DOCK1, DOCK11, DOCK4, DOCK9, DPF2, DPP4, DPP8, DPY30, DPYD, DRC10, DSE, DST, DTNA, DUS1L, DUSP10, EBNA1BP2, ECD, EDA, EEF2K, EEF2KMT, EEFSEC, EFNA1, EFNA3, EGFR, EHHADH, EIF1AD, EIF1AX, EIF2AK1, EIF2B2, EIF3L, EIF4A2, EIF4EBP1, EIF5, EIF5A2, EMC1, EMP2, ENO2, ENPP1, ENPP6, ENTHD1, ENTPD5, ENTPD6, EP400, EPAS1, EPB41, EPHA6, EPHX1, EPS15L1, ERBB2, ERCC6, ERH, ERICH5, ERLEC1, ERMP1, ERN1, ESRRA, ESYT2, ESYT3, ETV6, EXOSC10, EXOSC5, EXOSC9, EYS, F13A1, F13B, F2, F5, F8, FAAH2, FADS2, FAIM, FAM110B, FAM168A, FAM222B, FAM50B, FAM53B, FANCA, FARP1, FBXL17, FBXO17, FBXO27, FBXW11, FCGBP, FDFT1, FDX2, FGA, FGB, FGD2, FGD4, FGF17, FGFR2, FGFR3, FGG, FGGY, FGL1, FHIP1A, FHIT, FLACC1, FLNB, FLOT2, FLVCR2, FNBP1, FNIP1, FOXH1, FOXK2, FOXO1, FOXP2, FRMD8, FRYL, FTCD, FTL, FXYD1, GABPB2, GALNT14, GALNT16, GAPVD1, GAREM1, GARIN2, GART, GAS6, GATA6, GBA1, GCK, GCKR, GCN1, GDA, GDPD5, GGT5, GIMAP2, GJC3, GJE1, GLIS3, GLMP, GLUL, GNAO1, GNB1, GNB1L, GNG7, GNPAT, GNPTG, GOLGA5, GOLGA7, GOLGA8A, GOLM1, GOLT1B, GOSR1, GPALPP1, GPAM, GPATCH1, GPATCH3, GPC3, GPC4, GPC5, GPI, GPLD1, GPR176, GRAMD1A, GRIK1, GRK4, GRN, GRTP1, GSK3A, GSTP1, GTF2F2, GTF2H5, GTF2I, GTPBP1, HABP2, HADHA, HAGH, HAMP, HAO2, HAUS6, HCK, HDAC1, HDAC4, HDGF, HEATR6, HELLS, HEMK1, HERC1, HGD, HID1, HIVEP1, HMG20A, HMGCS1, HMGCS2, HNF4A, HNRNPL, HOGA1, HOOK1, HP, HPD, HPS3, HRK, HS2ST1, HSD11B1, HSD17B11, HSD17B14, HSPA9, HTRA1, HTT, HYLS1, ICAM1, ICE1, IDO2, IDUA, IFITM1, IFITM2, IFT172, IFT52, IGF2, IGFBP2, IGSF23, IL13RA1, IL17RC, IL1RN, IL6R, ILF3, INPP4B, INPP5E, INSL4, IP6K1, IP6K3, IQGAP3, IRF2, ISG20L2, ITGAV, ITIH2, ITIH4, ITPK1, ITPR2, JADE2, JADE3, JDP2, JMY, JPH3, KALRN, KATNAL2, KBTBD12, KBTBD2, KCNH1, KCNK4, KCNMA1, KCNN3, KCNT2, KCTD1, KDF1, KDM2A, KDM4A, KDM4B, KDM4C, KHDC1L, KHDRBS3, KIAA0319L, KIAA1191, KIF13B, KIF20B, KIF23, KIF24, KIFC3, KLF10, KLF15, KLHL26, KMO, KMT2B, KMT5B, KNG1, KNSTRN, KPNB1, L3MBTL2, LAPTM4B, LARS2, LBP, LCAT, LCE2A, LCOR, LDLRAD1, LEAP2, LEKR1, LGALS2, LGALS7, LGMN, LIG3, LIMK2, LIPC, LIPJ, LMAN1L, LMAN2, LMBRD2, LPCAT3, LPP, LRAT, LRP5, LRPAP1, LRRC23, LRRC61, LRRCC1, LRRFIP2, LSR, LUC7L, LY6G5B, LY6G6D, LYG2, LYPD8, LYPLA2, LYRM4, LYSMD2, LYST, MACROD1, MAML3, MAN1A2, MAP1S, MAP2, MAP2K2, MAP3K13, MAP4, MAP4K3, MAPK10, MAPKAPK2, MAPKAPK3, MARK3, MASP2, MAST3, MAST4, MATN2, MBD3L2, MBIP, MBNL2, MCC, MCF2L, MCRS1, MCTP1, MDH1, MECP2, MED13L, MED9, MEN1, MET, METAP2, METTL21C, METTL2B, MEX3A, MFSD6, MGMT, MGRN1, MGST1, MICALL1, MICB, MICU1, MID1, MINPP1, MLLT10, MLPH, MLXIPL, MMRN2, MOB3A, MON1A, MPC2, MPST, MRC1, MRC2, MRPL48, MRPL52, MRPS16, MRPS31, MRTFA, MSI2, MT1G, MTF1, MTHFD2L, MTIF2, MTMR12, MTMR3, MTREX, MTSS1, MTSS2, MTUS1, MUS81, MX2, MXD3, MYBL2, MYEOV, MYH13, MYL5, MYLIP, MYLK, MYO18A, MYO1B, MYO5A, MYO9B, NABP2, NADK2, NADSYN1, NBEAL1, NCAN, NCF2, NCOA6, NCOR1, NCOR2, NDUFV1, NECAB3, NECTIN2, NEMP2, NF1, NFE2L2, NFIX, NFYC, NHEJ1, NHSL3, NIN, NIPSNAP1, NLRC3, NMD3, NME7, NMNAT3, NONO, NOP2, NOTCH1, NPLOC4, NPR2, NPRL3, NR1I3, NR4A3, NRCAM, NRG1, NRP2, NRXN3, NT5C3A, NT5DC1, NT5DC2, NT5M, NUBPL, NUCB1, NUMA1, NUP210L, NXPH4, OAF, OAZ1, OCIAD2, OCLN, OGT, OIP5, OLFM1, ONECUT1, OR5M1, OR5M10, ORC5, ORM1, ORM2, OTULINL, OXR1, P4HA1, P4HB, PABPC4, PACRG, PACS1, PACSIN2, PAIP2, PAK1, PAK2, PALM2AKAP2, PALS1, PAPPA2, PAPSS2, PARD3B, PARN, PBRM1, PBXIP1, PC, PCCA, PCK1, PCLAF, PCNX4, PCYT2, PDE2A, PDE4A, PDHB, PDXDC1, PDZD8, PELP1, PEMT, PEPD, PFDN4, PFKFB1, PHACTR4, PHAF1, PHF12, PHF23, PHF7, PIANP, PIAS1, PICK1, PIGX, PIK3AP1, PITPNC1, PITPNM2, PKD1, PKD1L3, PKIB, PKN1, PKN3, PLA2G1B, PLCD4, PLCL2, PLEC, PLEKHA5, PLGRKT, PLIN2, PLPP7, PLPPR3, PLRG1, PLXNB1, PLXND1, PMFBP1, PMVK, PNPLA8, PNPT1, POC1A, POFUT1, POLD2, POLD4, POLG, POLN, POLR2F, POMT1, POP1, POU2F1, PPA1, PPARA, PPCDC, PPFIA1, PPFIBP1, PPFIBP2, PPL, PPME1, PPP1R1B, PPP1R3A, PPP1R3B, PPP1R42, PPP2CB, PPP2R5C, PPP2R5E, PPP3CB, PPP3R1, PPP4R3B, PPP4R4, PPP6R2, PPP6R3, PRDM12, PRDX1, PREX1, PREX2, PRKACA, PRKAG2, PRKAR1A, PRKCA, PRKCZ, PRLR, PROSER2, PROX1, PRP4K, PRR14L, PRRG4, PSD2, PSD4, PSEN1, PSMA3, PSMB2, PSMD13, PSPC1, PTCRA, PTDSS2, PTEN, PTGER1, PTGES3L, PTGR2, PTPDC1, PTPN23, PTPN6, PTPRD, PTPRG, PUM2, PVR, PXK, PXMP4, PXN, PYCR1, QRICH1, RAB11FIP4, RAB17, RAB22A, RAB2A, RAB2B, RAB40B, RAB6A, RAB7A, RAB8B, RABEPK, RABL3, RABL6, RAC2, RAC3, RAD23A, RAD51B, RAD9A, RAE1, RAI1, RAI14, RALGAPA2, RALGAPB, RALY, RALYL, RAMP1, RANBP10, RAP1A, RARS2, RASGEF1C, RASGRF2, RASSF3, RBBP8, RBCK1, RBFOX2, RBFOX3, RBL1, RBM20, RBM25, RBP4, RCBTB1, REC114, REG3A, RELB, RELN, REPS2, REX1BD, RFC1, RFFL, RFTN1, RFX2, RGS5, RHD, RHOD, RHOG, RHPN2, RICTOR, RIPOR2, RLF, RND1, RNF115, RNF121, RNF144B, RNF151, RNF212B, RNF213, RORC, RPIA, RPL23A, RPL37, RPL37A, RPS15A, RPS6KA3, RPS6KB1, RREB1, RRP8, RSF1, RSRC2, RTN4RL1, RUMY4, RUNX1T1, RXRA, RYR1, S100A13, S100A7, S1PR2, SAA1, SACK1G, SACM1L, SAMHD1, SARDH, SASS6, SATB1, SBF2, SBNO1, SBNO2, SCAMP5, SCARB1, SCARB2, SCNM1, SCP2, SCYL3, SDHC, SEC14L2, SEC24A, SEC61A1, SEPTIN1, SEPTIN9, SERINC2, SERPINA1, SERPINA11, SERPINA12, SERPINC1, SERPIND1, SESN2, SETD2, SETDB1, SFMBT1, SFPQ, SFXN2, SFXN5, SGK2, SH3BP1, SH3GLB1, SHANK2, SHANK3, SHC1, SHH, SHLD2, SHPRH, SHTN1, SIM2, SIPA1L3, SIRT7, SKIDA1, SLC10A1, SLC12A7, SLC16A1, SLC18B1, SLC20A2, SLC22A3, SLC22A8, SLC24A3, SLC25A26, SLC25A30, SLC25A44, SLC26A11, SLC26A6, SLC29A1, SLC2A2, SLC30A10, SLC35E1, SLC38A1, SLC38A10, SLC38A9, SLC39A14, SLC39A5, SLC41A3, SLC4A2, SLC50A1, SLC6A18, SLC71A2, SLC7A10, SLC7A2, SLC8A1, SLC8B1, SLC9B2, SLCO2B1, SLMAP, SMARCA4, SMARCC2, SMC1A, SMG6, SMIM14, SMLR1, SMN1, SMOX, SMPDL3B, SMPX, SMTN, SMURF1, SMYD2, SMYD4, SNF8, SNX31, SOCS5, SORBS2, SOX13, SP2, SPAG9, SPATC1L, SPATS2L, SPDYC, SPECC1L, SPEF2, SPIDR, SPINK14, SPINK4, SPIRE2, SPTBN4, SQLE, SREBF1, SRGAP2, SRSF3, SSBP2, SSH1, SSH2, ST3GAL2, ST3GAL4, ST7, STAP2, STARD10, STAT3, STAU1, STAU2, STK10, STK24, STK36, STK38, STRADA, STRN, STRN3, STXBP2, STXBP4, SUFU, SUGP1, SULT4A1, SULT6B1, SUSD4, SUZ12, SVOP, SYCP2L, SYF2, SYNJ2, SYPL2, SZT2, TACC3, TAF3, TANC2, TAOK1, TATDN1, TBC1D10B, TBC1D12, TBC1D22A, TBC1D22B, TBC1D2B, TBL3, TCF25, TCF7L2, TCIRG1, TCTA, TDRD10, TDRD7, TDRKH, TEAD1, TEKT1, TEPSIN, TERT, TESK2, TEX2, TF, TFB2M, TFEB, TFR2, TFRC, TGFBR1, THAP4, THOP1, THSD7B, THUMPD1, TIMM50, TIPARP, TKT, TLN2, TM2D2, TM4SF1, TM7SF2, TM7SF3, TM9SF3, TMCO6, TMED10, TMEM143, TMEM169, TMEM175, TMEM184B, TMEM217, TMEM223, TMEM232, TMEM247, TMEM50B, TMEM59, TMEM59L, TMIGD3, TMPRSS11D, TMPRSS2, TMPRSS6, TOM1, TOP3A, TOR3A, TP53, TPM1, TPM3, TRAIP, TRAPPC8, TRIB3, TRIM29, TRIM37, TRIM4, TRIM65, TRIM67, TRIM7, TRIO, TRIT1, TRMU, TSC1, TSC22D2, TSEN2, TSHZ2, TSKS, TSPAN15, TSSK3, TSSK6, TTC33, TTLL3, TTLL4, TUBD1, TUFT1, TUSC3, TUT1, TVP23A, TWF2, TXLNG, TXNDC11, TXNDC15, UACA, UBA6, UBAC2, UBAP2, UBAP2L, UBE2B, UBE2K, UBLCP1, UBR4, UBTD1, UBTD2, UBXN6, UFC1, UFSP2, UGP2, UGT1A6, UGT2A3, UGT2B11, UGT2B4, UHRF2, UIMC1, UNKL, UPF3A, UQCC1, UQCC5, URI1, USP18, USP24, USP32, USP40, USP45, USP49, USP54, USP8, USP9X, VAMP1, VAPB, VAV1, VAV2, VCL, VEZT, VMP1, VNN1, VPREB3, VPS13D, VPS26C, VPS35L, VPS37A, VPS39, VPS4B, VPS53, VTI1A, VTI1B, VTN, VWA3A, WAPL, WARS2, WASHC5, WBP1L, WDR18, WDR37, WDR5, WDR53, WDR55, WDR59, WDR82, WDR88, WFIKKN2, WHR1, WHRN, WNK1, WNK2, WRN, WWP1, XPO5, XPOT, XPR1, XRCC5, XRCC6, XRRA1, YBX2, YEATS4, YIPF1, YLPM1, ZBTB32, ZBTB35, ZBTB7B, ZC3H13, ZC3H18, ZC3H7B, ZCCHC17, ZCCHC8, ZDHHC12, ZDHHC2, ZFPM1, ZHX3, ZIC2, ZMPSTE24, ZNF124, ZNF148, ZNF341, ZNF385A, ZNF385B, ZNF410, ZNF438, ZNF512B, ZNF557, ZNF595, ZNF7, ZNRD2, ZPR1, ZSCAN25
Column: DataSheet1.xlsx-SV_TCGA_DB-Gene
Caption: Click here for additional data file

Paper: PMC9720179
